Gene lists read by software from the paper's tables and supplementary files (Rummagene). Names were converted to human gene symbols, whatever the organism studied; row order is not kept.

Genes (296): AKAP13 COL14A1 COL1A1 COL1A2 COL4A1 COL5A1 FBN1 GPD2 IGFBP5 MAGOH MAN2A2 MAP1A MAP7D1 MAPK8IP1 MAPKAPK5 MCM3 MED12 MEGF8 MEX3A MICALL1 MINPP1 MIS18BP1 MITD1 MLEC MLKL MLLT6 MMP14 MMP15 MMP2 MON2 MPHOSPH10 MPP2 MRC2 MRPL20 MRPL40 MRPS22 MSMO1 MT-ND6 MTAP MTCL2 MTFR1 MTMR9 MTSS2 MXD4 MYBPH MYCL MYH1 MYH3 MYLK2 MYO10 MYO18A MYOM2 MYRF NAA15 NAA20 NAA38 NAA50 NASP NDUFAB1 NDUFAF4 NDUFS4 NDUFV2 NEFL NEK9 NES NEURL4 NFATC4 NFE2L1 NID2 NISCH NLGN2 NMT2 NOP10 NOP58 NOTCH1 NOTCH2 NOTCH3 NPM1 NQO2 NRAP NRP2 NSMCE2 NSMCE4A NSUN2 NUAK1 NUCLEOLIN NUDCD1 NUDT18 NUFIP1 NUMA1 NUSAP1 OBSCN OFD1 OLA1 OLFML2A ORC2 OTUD6B PABPN1 PBDC1 PBK PBXIP1 PCDH1 PCDHGC3 PCDHGC5 PCNX1 PDCD10 PDGFRB PDLIM3 PDPK1 PI4K2B PIEZO1 PIK3R1 PINK1 PITPNM2 PKD1 PKP1 PLA2G4A PLBD2 PLEC PLEKHA3 PLSCR2 PLXNA1 PLXNA2 PNMA8B PNPT1 PODNL1 POLE2 POLR3G PPIA PPIL3 PPP1R11 PPP1R9B PPP6C PRDX1 PRKG2 PRPF39 PRPSAP1 PRRC2B PRRG4 PRRX2 PRUNE2 PSMA1 PSMA3 PSMB2 PSMC6 PSMD12 PSMD14 PSME1 PTGES3 PTGFRN PTGIS PTPRF PTPRS PUM3 RAB5IF RALGDS RANBP1 RAPGEF1 RARA RASA1 RASSF8 RBM24 RERE RETREG3 RHOBTB1 RMC1 RPF2 RPL26 RPL35A RPL36A RPL37 RPL41 RPS19BP1 RPS2 RPS24 RPS25 RPS27 RPS27L RPS6 RPSA RSL1D1 RYR1 RYR3 S100A11 SARNP SCFD1 SEMA3B SEMA3E SEMA6C SERF2 SERPINB2 SESN3 SETD7 SF3A3 SF3B6 SFT2D2 SH3PXD2A SH3PXD2B SHC2 SHMT2 SKP2 SLC29A1 SLC29A3 SLC43A2 SLC4A3 SLC6A6 SLC7A2 SMIM5 SNRPA1 SNRPD1 SNX2 SOBP SOCS7 SORBS1 SOX4 SPC25 SPEG SPEN SPOCK2 SPON2 SPP1 SRL SSC5D SSU72 STARD9 STK10 STMN2 SUB1 SUN2 SUV39H1 SVEP1 SYNC SYNPO TACC3 TAF13 TAF1D TCEA1 TCEAL8 TCIM TENM3 TGM2 THOC1 THRA TIGIT TIMP3 TIPIN TLN2 TLR3 TM4SF1 TMED5 TMEM119 TMEM132A TMEM9B TMX1 TNNT1 TNRC18 TNRC6C TNS1 TPBG TPD52 TRIM59 TRIM72 TRMT10C TSEN15 TSG101 TTC28 TTYH2 TTYH3 TULP4 TXNDC9 TXNL1 TYMS UBE2H UCHL3 UFSP2 UNC45B VASH1 VAV2 VBP1 VPS13C VPS13D VSIR WDFY3 WDR13 WDR36 WDR75 WNT10B XAF1 XPO1 YPEL2 ZDHHC24 ZFP28 ZHX3 ZMPSTE24 ZSWIM8 ZWINT
Column: Table2.XLSX-Comparisons_datasets-Myoblast_and_CP_hamstrings
Caption: Click here for additional data file

Genes (79): COL1A1 COL1A2 COL3A1 EGR1 MAP1A MAP3K7CL MYMK NMRK2 NPNT NPR3 NPY1R NQO1 NR4A1 NRIP1 OLFML3 OTOG PDE4D PEG3 PERP PHTF2 PIM3 PLA2G2D PLEKHO1 PLK2 PLPP2 PLXNA2 POLM PPP1R3C PTGER4 PTGIR RAB27B RASGRF1 RASL12 RNFT2 RRAD RUNX1 S100A4 S100A9 SELP SH2D6 SLC16A13 SLC16A8 SLC18A1 SLC1A1 SLC25A22 SLC25A34 SLC27A1 SLC2A3 SLC6A2 SLC7A5 SMIM3 SMOX SOCS1 SOCS3 SPARC SPSB2 STBD1 SYT15 SYT3 TBC1D4 TDRKH THBS4 TIPARP TLR1 TLR5 TMEM132B TMEM98 TNC TOB2 TPH1 TREM2 TSC22D3 TTC9 TTLL7 UCHL1 USH1C WIF1 WNT4 ZFP36
Column: Table2.XLSX-Comparisons_datasets-CP_hmastrings_and_miR-486_KO
Caption: Click here for additional data file

Genes (15): ATRX COL21A1 DDX17 IGFBP5 LRRC17 MAFF MATN2 MBNL1 PDE4D PDE4DIP PPP1R3A RHOBTB1 SMC3 TGM2 TPD52
Column: Table2.XLSX-Comparisons_datasets-CP_hamstrings_and_CP_flexors_wrist
Caption: Click here for additional data file

Genes (9): ACTN3 BIN1 CACNB3 CCL7 COL1A1 COL1A2 GLUL MAP1A PLXNA2
Column: Table2.XLSX-Comparisons_datasets-miR-486_KO_and_myoblast
Caption: Click here for additional data file

Genes (6): ANGPT1 DUSP10 GLUL GPX3 IGF1 PDE4D
Column: Table2.XLSX-Comparisons_datasets-CP_flexors_wrist_and_miR-486_KO
Caption: Click here for additional data file

Paper: PMC9811128
